Paper: PMC4779500
Gene lists read by software from the paper's tables and supplementary files (Rummagene). Names were converted to human gene symbols, whatever the organism studied; row order is not kept.

Column: v1.xml-Table_3-Gene
Genes (25): ADCY5, ANO3, ATCAY, ATM, ATP1A3, CIZ1, CP, DRD5, FBXO7, FTL, GCH1, GNAL, PANK2, PARK7, PNKD, PRKRA, PRRT2, SGCE, SLC2A1, SPR, TAF1, TH, THAP1, TIMM8A, TOR1A

Column: v1.xml-Table_4-Unnamed_0
Genes (15): ANO3, ATCAY, ATM, ATP1A3, CIZ1, CP, DRD5, FTL, GCH1, PANK2, PRRT2, SGCE, SLC2A1, TH, THAP1
